Paper: PMC10696707
Source: Rummagene, which extracts columns of genes from supplementary tables. Genes are given as human symbols even where the study used another organism, and not in the table's order.

Column: 12920_2023_1716_MOESM1_ESM.xlsx-CNV_details-cnv_classification_details; 12920_2023_1716_MOESM1_ESM.xlsx-CNV_details-Unnamed_15
Caption: The **1**  Additional file 1
Genes (64): KCNG4, GABARAPL2, DYNLRB2, CHST5, MAF, WWOX, HSD17B2, SLC38A8, GLG1, DNAAF1, WDR59, LDHD, TMEM170A, SYCE1L, CPHXL, MON1B, ADAD2, NPIPB15, ATMIN, NUDT7, TAF1C, GCSH, VAT1L, BCAR1, GAN, CTRB2, PSMD7, CLEC18B, PLCG2, CMIP, HSDL1, PKD1L2, CTRB1, MLKL, OSGIN1, ADAMTS18, MLYCD, SDR42E1, KARS1, MPHOSPH6, CNTNAP4, ATP2C2, TERF2IP, RFWD3, WFDC1, ADAT1, MBTPS1, CMC2, CDH13, ZFP1, CHST6, FA2H, ZNRF1, C16orf46, CFDP1, HSBP1, CLEC3A, MEAK7, CDYL2, NECAB2, BCO1, DUXB, TMEM231, CENPN
